Paper: PMC12059047
Source: Rummagene, which extracts columns of genes from supplementary tables. Genes are given as human symbols even where the study used another organism, and not in the table's order.

Column: 41398_2025_3359_MOESM1_ESM.docx-2-Gene
Genes (5): GAPDH GUSB TBP NR4A2 UBC

Column: 41398_2025_3359_MOESM1_ESM.docx-3-Gene
Genes (5): GAPDH NR4A2 ACTB GUSB YWHAZ
